Gene lists read by software from the paper's tables and supplementary files (Rummagene). Names were converted to human gene symbols, whatever the organism studied; row order is not kept.

Genes (40): ADD3, AK5, ATP6V1G3, BCL11B, BRINP1, CACNA1C, CADM2, CD47, ETS2, FADS2, FSTL5, GCKR, GRIN2A, GSDME, GSS, HLF, HROB, INSYN1, ITIH4, KCNV1, LMAN2L, MAPK1, MCTP1, MED24, NCAN, PACS1, RHEBL1, RPS6KA2, SCN2A, SLC25A17, SLC44A2, SSBP2, STARD9, STK4, SUFU, TENM4, TLCD4, TRANK1, UTP18, WDR49
Column: 41398_2021_1527_MOESM1_ESM.xlsx-Table_S1-Unnamed_9
Caption: At condFDR<0.0**1**  Supplementary tables 1-62

Genes (37): ADCY2, AK5, CACNA1C, CD47, EEF1A2, FADS2, FAF1, FSTL5, GSDME, HLF, JADE2, LETM2, LMAN2L, MACROD1, MACROD2, MAD1L1, MAPK1, MCTP1, MYO1G, NCAN, NEK4, PACS1, PRSS16, RPS6KA2, SLC25A17, SLC44A2, SRPK2, SSBP2, SYNE1, TENM4, TFAP2B, TMEM178B, TRANK1, UTP18, WDR49, ZCCHC2, ZNF592
Column: 41398_2021_1527_MOESM1_ESM.xlsx-Table_S2-Unnamed_11
Caption: At condFDR<0.0**1**  Supplementary tables 1-62

Genes (32): ADCY2, ADD3, AK5, CD47, CUL4A, FADS2, FAF1, FSTL5, GRIN2A, GSDME, HLF, ITIH4, JADE2, KCNV1, LETM2, LMAN2L, MACROD2, MAD1L1, MYO1G, NCAN, RCOR2, RPS6KA2, SLC25A17, SLC44A2, SSBP2, SYNE1, TENM4, TFAP2B, TMED6, TRANK1, TTBK2, ZSCAN2
Column: 41398_2021_1527_MOESM1_ESM.xlsx-Table_S3-Unnamed_11
Caption: At condFDR<0.0**1**  Supplementary tables 1-62

Genes (17): ATP6V1G3, FADS2, GSDME, HAPLN4, HLF, ILF3, ITIH1, JADE2, LMAN2L, MED24, NCOA6, RPS6KA2, SLC25A17, SSBP2, TENM4, TRANK1, ZNF592
Column: 41398_2021_1527_MOESM1_ESM.xlsx-Table_S4-Unnamed_11
Caption: At condFDR<0.0**1**  Supplementary tables 1-62

Genes (18): AK5, FADS2, GCKR, GSDME, HLF, ITIH1, JADE2, LMAN2L, MED24, NCAN, PARP10, RPS6KA2, SLC25A17, SLC44A2, TENM4, TFAP2B, TRANK1, ZNF592
Column: 41398_2021_1527_MOESM1_ESM.xlsx-Table_S5-Unnamed_11
Caption: At condFDR<0.0**1**  Supplementary tables 1-62

Genes (19): ATP6V1G3, CD47, FADS2, GCKR, GSDME, H2BC15, HLF, ITIH4, JADE2, LMAN2L, MAU2, NCOA6, ORMDL3, PRKCA, SCN2A, SLC25A17, ST8SIA6, TENM4, TRANK1
Column: 41398_2021_1527_MOESM1_ESM.xlsx-Table_S6-Unnamed_11
Caption: At condFDR<0.0**1**  Supplementary tables 1-62

Genes (26): ATP2B2, CD47, DHH, FADS2, FAF1, GRIN2A, GSS, HLF, ITIH1, JADE2, KCNG1, LINGO1, LMAN2L, MYO1G, NCAN, PACS1, RPS6KA2, SLC25A17, SLC44A2, SNX17, TENM4, TOP3B, TRANK1, WDR49, ZMIZ1, ZSCAN2
Column: 41398_2021_1527_MOESM1_ESM.xlsx-Table_S7-Unnamed_11
Caption: At condFDR<0.0**1**  Supplementary tables 1-62

Genes (29): ADCY2, AK5, CACNA1C, CTTNBP2, FADS2, FAF1, GSDME, GSS, HLF, ITIH4, JADE2, KCNN3, LMAN2L, MACROD2, MAPK1, MED24, NCAN, NPAS3, PRKCA, RFESD, SLC25A17, SLC44A2, SRPK2, TDRD15, TENM4, TFAP2B, TRANK1, UTP18, ZSCAN2
Column: 41398_2021_1527_MOESM1_ESM.xlsx-Table_S8-Unnamed_11
Caption: At condFDR<0.0**1**  Supplementary tables 1-62

Genes (484): A3GALT2, ABCG2, ABHD17A, ABHD17C, ACO2, ACTR1B, ACVR2B, ADARB1, ADCY9, ADGRB3, ADGRL2, ADK, AGAP1, AGBL4, AKAP6, AKT3, ALCAM, ALPK1, AMIGO2, ANAPC10, ANAPC4, ANKRD26, ANKRD28, ANKRD31, ANKS1A, ANKS1B, AP1S1, ARAP1, ARFGEF2, ARHGAP15, ARHGAP28, ARL15, ARPP21, ART3, ASCC3, ASIC2, ASPM, ASXL3, ATP5MF, AUTS2, AXIN1, B3GAT1, BACE2, BAIAP2, BBX, BCL11A, BCL11B, BCL2, BMAL1, BNC2, BNIPL, BPTF, BRINP2, BRINP3, BTBD9, C12orf42, CACNA1C, CACNA1D, CADM1, CADM2, CADPS, CADPS2, CALN1, CAMKMT, CAMTA1, CARD11, CBLN1, CBLN4, CBX5, CCDC171, CCDC85A, CCER1, CCND1, CCNE1, CCSER1, CD47, CDC25C, CDH13, CDH22, CDH7, CDH9, CDKAL1, CEP120, CFL1, CGGBP1, CHFR, CLVS1, CMIP, CNNM2, CNTNAP2, COL16A1, COPB1, CPNE4, CPNE8, CPS1, CPSF6, CRB2, CRTAC1, CRTC1, CSDE1, CSMD1, CSMD2, CSNK1E, CTNNA2, CWC27, DAB1, DCST2, DDC, DDN, DGKI, DHX36, DLG2, DMXL2, DNAJC11, DPY19L1, DPYD, DSCAM, DUSP26, DYNC1I2, EBF1, EEF1A2, EFR3B, EHBP1, EHMT1, ELP3, ENAH, ENTPD6, EPB41L4B, EPHB1, ERBB3, ERBB4, ERC2, ETV5, EVI5, EXT1, FBXL17, FBXO33, FGFR4, FHIT, FIBCD1, FIGN, FKBP2, FLT3, FOXO3, FOXP2, FSTL5, GAB2, GABBR2, GABRB3, GADD45G, GALC, GALK1, GALNT16, GBE1, GCKR, GFPT1, GGNBP2, GID8, GIPR, GNGT1, GNL2, GPR139, GPR26, GPR61, GRB14, GRID1, GRID2, GRIN3A, GRM8, GRP, GSK3B, GTF2I, GYPA, HACD2, HBEGF, HCN4, HCRTR2, HECTD4, HEY2, HIF1AN, HINT1, HIP1, HIVEP1, HIVEP2, HMGB1, HOXA13, HS6ST3, HSD17B12, HSD17B4, HTR1A, HTR1E, IFNGR1, IFT81, IGF2BP1, IGLON5, INPP4B, IQSEC1, ITIH1, JADE2, JAKMIP3, JAZF1, KCNB2, KCND3, KCNH2, KCNH5, KCNJ11, KCNJ12, KCNK3, KCNMA1, KCTD15, KCTD8, KDM4C, KIF15, KIT, KLF1, KLF3, KNTC1, KSR2, KYNU, L3MBTL3, LACTBL1, LARS2, LCORL, LEPR, LINGO1, LINGO2, LMO7, LMX1B, LRFN2, LRMDA, LRP1B, LSAMP, LYZL4, MACF1, MACROD2, MAD1L1, MAGI2, MALRD1, MAML3, MAN1A1, MAP2K1, MAP2K5, MAP3K3, MAP4, MARK3, MAST4, MBD2, MC4R, MCC, MCTP1, MEF2C, MFAP2, MFAP3, MGA, MITF, MOK, MPPED2, MRAS, MSI2, MSRA, MTIF3, MTOR, MYBPC3, MYO1E, NADK, NBR1, NCAM1, NCKAP5L, NECTIN2, NEDD1, NEGR1, NEK6, NFIB, NFIL3, NKAIN2, NKX2-4, NLGN1, NLRC3, NPY, NR4A2, NRG1, NRG3, NRXN1, NRXN3, NSFL1C, NTHL1, NTM, NTNG1, NTRK2, NUDT21, NUP210, OLA1, OLFM1, OPCML, OPRL1, OPRM1, OTOL1, OTUD7A, P2RX4, PAFAH1B2, PAM, PANK4, PARD3, PARD3B, PATJ, PCDH7, PCED1A, PCGF5, PDE1C, PDE4B, PDE4D, PDS5B, PDXDC1, PDZRN4, PEPD, PGPEP1L, PHACTR1, PHF2, PIK3C2G, PIK3C3, PIK3R3, PLCL1, PLEKHA5, PLPP4, PNPLA2, POU6F1, POU6F2, PPARG, PPFIA3, PPP1CB, PPP1R3A, PRKCB, PRKN, PRMT6, PRMT7, PRPH2, PRRC2C, PSD4, PSMD3, PTPRD, PTPRG, PTPRN, PURG, RAB27B, RABGAP1L, RAC1, RALYL, RANBP17, RAP2A, RASA2, RASGRF1, RBBP6, RBFOX1, RBM19, RBMS1, RBMS2, RCAN2, RCN1, REEP3, RELN, RERE, RGS12, RGS17, RIOK3, RIPOR2, RIT2, ROBO2, RPGRIP1L, RPS6KA5, RPTOR, RSRC1, RSU1, RTN4, RTN4RL1, RUNX1T1, S100PBP, SALL3, SCN2A, SEMA6D, SETBP1, SETD5, SGCZ, SH2B1, SHANK2, SHTN1, SLA2, SLC10A7, SLC14A2, SLC22A3, SLC25A37, SLC2A2, SLC39A8, SLC41A1, SLC4A10, SLCO3A1, SLIT2, SMCO4, SNX19, SNX4, SOCS5, SOX5, SP1, SP4, SPATA18, SPHKAP, SSBP2, SSBP3, SSH2, SSR3, STAG1, STK24, STOML1, STX1B, SWI5, SYT14, TAFA5, TAL1, TAOK2, TCF7L2, TENM2, TEX10, TEX29, TGFBRAP1, TLE4, TM6SF2, TNRC6B, TNRC6C, TRAF3, TREM2, TRIM66, TRIP12, TRPM3, TRPS1, TSKU, TSNARE1, TUSC3, TUT7, UBASH3B, UBE2R2, UBE2W, UBE3D, UBN1, UBXN7, ULK3, ULK4, UNC5C, UNC79, UPK3B, USP3, USP49, VEGFA, VGLL4, VIRMA, VIT, VPS11, VPS13C, VRK2, VWC2, WDR72, WNK1, WSCD2, WWP2, XXYLT1, YEATS2, YWHAZ, ZBTB10, ZBTB20, ZBTB35, ZBTB7A, ZBTB7C, ZC3H11B, ZC3H4, ZC3HAV1, ZCCHC7, ZDHHC2, ZDHHC8, ZFHX3, ZFPM2, ZFYVE1, ZMIZ2, ZNF536, ZNF608, ZRANB1, ZSWIM6
Column: 41398_2021_1527_MOESM1_ESM.xlsx-Table_S9-Unnamed_9
Caption: At condFDR<0.0**1**  Supplementary tables 1-62

Genes (697): ABCA1, ABCC9, ABHD17C, ABHD5, ACCSL, ACE, ACVR1C, ADAMTS8, ADAMTS9, ADCY5, ADGRV1, ADH1B, ADO, ADORA1, ADRA2C, ADTRP, AFAP1, AGBL4, AGPAT4, AGT, AHRR, AIG1, AKAP13, AKR1B1, ALG9, ANAPC5, ANK2, ANK3, ANKRD30A, AP3D1, APCDD1L, APOE, APOH, ARHGAP15, ARHGAP24, ARHGAP25, ARHGAP26, ARHGAP29, ARHGAP31, ARHGAP35, ARHGAP42, ARHGEF17, ARHGEF25, ARHGEF3, ARHGEF40, ARK2C, ARL14EP, ARL15, ARPC2, ARVCF, ASCC2, ASTN2, ASXL3, ATAD5, ATG7, ATOSB, ATP12A, ATP1B1, ATP2B1, ATRNL1, ATXN1, BAG3, BANP, BATF2, BCAR3, BCL2, BDNF, BICC1, BICRAL, BIRC6, BMAL1, BMP6, BMPR1B, BRD1, BRD3, BZW2, C12orf75, C1GALT1, C1orf167, C1orf21, C20orf203, CACNA1C, CACNA1D, CACNA1E, CACNB2, CADM2, CALN1, CAMK2N1, CAPRIN1, CASZ1, CAV1, CBFA2T3, CCAR2, CCDC170, CCDC197, CCDC6, CCT2, CDC123, CDC16, CDC42EP3, CDCA7, CDH11, CDH13, CDK14, CDK6, CDKAL1, CDKL1, CENPP, CEP170, CHCHD7, CHD6, CHID1, CHST6, CIMIP6, CLMP, CLN8, CLPB, CMIP, CNOT4, CNRIP1, CNTN3, CNTN5, CNTNAP5, COL15A1, COL21A1, COPS4, COX8A, CPA3, CPEB4, CPS1, CPXM1, CRB1, CREB1, CREB5, CRIM1, CRK, CSNK1G3, CTNNB1, CWF19L2, CYBRD1, DAZAP1, DCDC1, DDX5, DELE1, DENND2A, DENND2B, DGKB, DGKH, DGKI, DGLUCY, DHX33, DHX57, DIP2A, DIP2B, DLG2, DLK1, DNAH11, DNAH3, DNM3, DNMT1, DOCK8, DPEP1, DPYSL2, DUSP16, DVL1, E2F8, EBF1, EBF2, EDNRA, EEF1E1, EEFSEC, EEPD1, EIF2AK4, ENPEP, ENSA, EPB41L2, EPN2, ERAP1, ERBB4, ERICH1, ESRRG, ETV1, EVA1C, EXD1, EXOC6B, FAM13A, FAM174B, FAM193A, FAM78B, FAM91A1, FARP2, FBN1, FBN2, FBRSL1, FBXL17, FBXL7, FBXW2, FCGRT, FER, FERMT2, FGD5, FGD6, FGF5, FGF9, FHL2, FHL5, FHOD3, FIP1L1, FLT3, FLT4, FN1, FNDC1, FNDC3B, FOLH1, FOXC1, FOXD1, FOXK1, FOXN3, FOXO3, FOXO6, FOXP1, FRYL, FSTL3, FTMT, FURIN, FUT2, FUT8, FYN, GCH1, GDF2, GEM, GFOD1, GIPC2, GLI2, GLIS3, GLS, GNA11, GOSR2, GPATCH2, GRIFIN, GRIK4, GRIN2B, GSDME, GTF2B, GTF2IRD1, HDAC4, HDAC7, HDAC9, HECTD4, HECW2, HERC4, HGFAC, HHEX, HHIPL1, HIF3A, HIPK2, HIVEP2, HM13, HMGA2, HNF4G, HPSE2, HRCT1, HS1BP3, HS6ST3, HSPA4, HTR4, HTRA1, IDH2, IER5L, IGF1, IGFBP3, IL6, ING1, INPP5A, INSR, IPO11, IRF5, IRF6, IRX1, ITGA9, ITGB5, ITPR1, ITPRIPL2, JPH2, KANK1, KANSL1L, KCNA2, KCNJ5, KCNK17, KCNK3, KCNQ2, KCNQ5, KDF1, KDM4B, KDM5A, KIAA0040, KIAA0319L, KIAA1217, KLF14, KLF2, KLHL23, KLHL29, KPNA2, LACTB, LAMA3, LAMA4, LATS2, LCORL, LDB2, LEF1, LHFPL2, LIMD1, LMAN1L, LMO1, LMOD2, LOXL1, LRBA, LRCH1, LRP5, LRRC10B, LRRC69, LRRC8C, LRRTM4, LSAMP, LSM1, LSP1, LTB4R, LTBP2, LVRN, MAD2L1, MAML2, MAP4, MAPK4, MAPKAP1, MARK3, MARK4, MAST4, MAT1A, MBD5, MCC, MCF2L, MDFIC, MDGA1, MECOM, MEF2A, MEIS1, MERTK, METRNL, METTL15, MIA2, MICAL3, MLIP, MLLT6, MLXIP, MLXIPL, MORC3, MORN5, MRAS, MSI1, MSRA, MTF2, MXI1, MYBPC2, MYEOV, MYH11, MYH6, MYO5A, MYO9B, NAA16, NADK, NBN, NCALD, NCAM1, NCAPD3, NDUFAF6, NEBL, NEDD4L, NEK1, NEK6, NFATC2, NFIA, NFIL3, NFKBIA, NFU1, NGF, NHERF2, NHLRC2, NIBAN2, NKX2-2, NNT, NOS3, NOX4, NPAS2, NPNT, NPR3, NRG4, NRIP1, NRXN1, NUP93, NXPE2, OASL, ODAD2, OLIG3, OSR1, OVOL1, PACRG, PALLD, PAQR8, PARP1, PAX2, PAX8, PCCB, PCDH17, PCDH18, PDE10A, PDE11A, PDE3B, PDE5A, PDGFC, PDP2, PEPD, PFKFB2, PGPEP1, PHACTR1, PHACTR2, PHACTR4, PHF13, PHIP, PHKG1, PHLDB2, PHTF2, PIK3R1, PITPNM3, PKD2L1, PKP4, PLCB1, PLEKHA7, PLEKHG1, PLEKHH1, PLEKHM3, PLK2, PLXNB2, PODXL, POM121C, POP4, PPP1R1C, PPP2R2D, PPP2R5E, PPP4R3B, PRDM16, PREX1, PREX2, PRKAB1, PRKACG, PRKAG2, PRKAR2B, PRKCE, PRKD1, PRKG1, PRLR, PRR16, PRRC2B, PRRX2, PSMD11, PTEN, PTK2, PTP4A2, PTPRD, PTPRE, QTMAN, RAB11FIP5, RAB1A, RABGAP1, RAD52, RAF1, RAPGEF2, RAPGEF5, RBBP8, RBFOX1, RBM24, RBM47, RBMS1, RBPMS, RCAN2, REEP1, RERE, RGL3, RGS6, RGS7BP, RHCG, RIMS1, RNASEH2B, RNF130, RNF168, RNF185, RNF213, ROBO1, RORA, RORB, RRBP1, RSRC1, RXFP2, RYK, SAG, SDC2, SEC24C, SEMA3A, SEMA4A, SENP2, SERPINA1, SF3A3, SGCD, SGCZ, SGIP1, SGMS1, SH3BP4, SH3TC2, SHB, SHH, SHROOM3, SIK3, SIPA1L2, SIRPA, SLC10A7, SLC15A2, SLC18A1, SLC20A2, SLC22A3, SLC24A3, SLC25A26, SLC25A37, SLC2A4, SLC35F1, SLC39A8, SLC3A2, SLC4A10, SLC5A1, SLC5A11, SLC7A1, SLC8A1, SMAD7, SMARCA2, SMCR8, SMG6, SMOC1, SMOX, SND1, SNRNP70, SNTG1, SNX16, SNX21, SNX31, SORCS3, SOX13, SOX5, SP140L, SPATS2L, SPC25, SPECC1, SPINT2, SPIRE1, SPRY2, SPSB1, SRCAP, SSPN, ST3GAL4, STARD13, STARD6, STAU2, STK38L, STMND1, STRN3, STXBP5, SUFU, SUGCT, SVEP1, SYMPK, SYNE1, SYNPO, SYT1, TASOR2, TBC1D12, TBC1D19, TBL1XR1, TCEANC2, TCF4, TCF7L1, TCF7L2, TENM2, TENT5A, TERT, TEX14, TFAP2D, TFCP2L1, TG, TGFB2, THBS2, THSD7B, TIE1, TLE4, TMEM108, TMEM127, TMEM161B, TMEM26, TMEM51, TNFAIP8, TNP1, TNS1, TNS2, TNS3, TP63, TPPP, TRANK1, TRAPPC9, TRHR, TRIB1, TRIM36, TRIO, TRIOBP, TRIP12, TRIP6, TRPC4, TRPM7, TSC22D2, TSHZ1, TSHZ2, TSHZ3, TSNARE1, TTN, UBAP1, UBASH3B, UBE2E2, UBE2I, UBE3C, UBE4A, UBN1, UCKL1, UGGT1, ULK4, UMOD, UMODL1, UNC13D, UQCRFS1, USP36, VEGFA, VPS53, VPS54, VSIG2, VTI1A, WASF3, WDR7, WDR72, WDR90, WIPF1, WNT2B, WNT9A, WT1, XPNPEP3, XPO1, XPR1, YEATS2, YES1, YPEL3, ZBTB10, ZBTB38, ZC3H11B, ZC3HC1, ZCCHC2, ZDHHC7, ZFAND2A, ZFAT, ZFHX3, ZFP36L1, ZFYVE1, ZKSCAN1, ZMAT2, ZNF101, ZNF160, ZNF208, ZNF234, ZNF250, ZNF268, ZNF362, ZNF366, ZNF385B, ZNF385D, ZNF423, ZNF521, ZNF618, ZNF638, ZNF692, ZNF793, ZNF823, ZNF827, ZNF831, ZNRF3, ZSWIM2
Column: 41398_2021_1527_MOESM1_ESM.xlsx-Table_S10-Unnamed_11
Caption: At condFDR<0.0**1**  Supplementary tables 1-62

Genes (699): ABHD17C, ABO, ACE, ACVR1C, ACVR2A, ACVRL1, ACYP2, ADAM15, ADAMTS3, ADAMTS8, ADGRL4, ADGRV1, ADORA1, ADTRP, AGPAT4, AGT, AHRR, AIG1, AKAP13, AKNA, AKR1B10, ANK3, ANKH, ANO1, AP1G1, APOLD1, ARAP2, ARHGAP15, ARHGAP24, ARHGAP26, ARHGAP29, ARHGAP42, ARHGAP9, ARHGEF17, ARHGEF28, ARHGEF3, ARID1B, ARID4A, ARL15, ARMS2, ARPP21, ARRB2, ASRGL1, ASXL3, ATAD5, ATG7, ATP10A, ATP12A, ATP2A3, ATXN1, ATXN7, AUTS2, AZIN1, BAG3, BANP, BAZ1B, BCAP29, BCAR3, BCKDHB, BCL11B, BCL2, BEND7, BICC1, BIRC6, BMAL1, BMP2, BMP4, BMPR1B, BNC1, BTBD3, BZW2, C11orf65, C12orf75, C1GALT1, C1orf167, C1orf21, C20orf203, CACNA1C, CACNA1D, CACNB2, CADM2, CALN1, CAMK2N1, CAMTA1, CASTOR1, CASZ1, CCDC141, CCDC150, CCDC190, CCDC34, CCKBR, CCM2, CCND2, CCNE1, CDC16, CDC42EP3, CDH11, CDH13, CDH2, CDH22, CDK17, CDKAL1, CDKL1, CDKN2C, CEP83, CFAP300, CFDP1, CGGBP1, CHD6, CHD8, CHLSN, CHN2, CHRNB4, CHST11, CLCA2, CLCN7, CLIC4, CLN8, CLPB, CMIP, CMTM4, CNBD1, CNOT12, CNOT4, CNTN3, CNTN5, CNTNAP5, COBLL1, COL12A1, COL16A1, COL21A1, COL4A1, COLEC11, CPEB4, CPS1, CRADD, CREB1, CREB5, CREBRF, CRIM1, CRISPLD2, CTBP2, CUBN, CWF19L2, CYP17A1, CYP19A1, CYP27A1, CYP46A1, CYP4F2, CYTH1, DACH1, DCK, DCLK2, DCP2, DENND2A, DENND2B, DGKB, DGKH, DGLUCY, DIP2A, DIP2B, DLC1, DLG2, DLGAP2, DNAH11, DNAH3, DNAJC13, DNAJC18, DNHD1, DNM3, DNMT1, DOCK10, DOCK4, DOCK8, DOT1L, DPF3, DUSP1, EBF1, EBF2, EEFSEC, EEPD1, EHD3, EIF2AK4, EIF4E2, ELL, ELMOD3, EMP2, EMSY, ENPEP, EPC1, EPN2, EPPK1, ERAP2, ERBB3, ERC2, ERG, ESR1, ESRRG, EVA1C, EXOC6B, EXTL3, FAM120B, FAM13A, FAM76B, FAM91A1, FBLN5, FBN1, FBRSL1, FCGRT, FERMT2, FGD4, FGD5, FGF5, FGF9, FHIP2A, FHL5, FIP1L1, FLT3, FLT4, FNDC3B, FOLH1, FOSL2, FOXK1, FOXN3, FOXP2, FRK, FRMD4A, FRS2, FURIN, FUT2, GAB2, GADD45A, GADD45B, GATA5, GDF2, GFPT1, GHR, GLI2, GLIS3, GLP2R, GLS, GMDS, GNAS, GNB1, GNB4, GNG11, GPATCH2, GPR137B, GPR61, GRB10, GRIFIN, GRM7, GSE1, GTF2E2, GTF3C1, GUCY1A1, GXYLT1, GYPA, H2BC5, HAND1, HBS1L, HDAC7, HDAC9, HDGFL1, HEMK2, HERC3, HERPUD2, HIF3A, HIPK2, HIVEP2, HIVEP3, HK1, HOPX, HOXD3, HRCT1, HS1BP3, HS3ST3A1, HSD17B12, ICA1L, ID1, IFT57, IGFBP7, IKZF2, INKA2, INPP5A, INPP5B, INSR, IPO11, IRAK1BP1, IRF1, IRS2, IRX1, ITGA9, ITGB5, ITIH4, ITPRIPL2, JARID2, JAZF1, JCAD, JPH2, KANK1, KANK3, KANSL3, KAT2B, KCNA3, KCNJ5, KCNK3, KCNK5, KDM4B, KIAA0040, KLF14, KLF2, KLHL23, KLHL29, KMT5A, LAMA1, LAMC1, LARGE1, LCORL, LDB2, LEF1, LHFPL2, LIN9, LMAN1L, LMNA, LMO1, LMOD2, LRCH1, LRRC10B, LRRC38, LRRC8C, LSAMP, LSP1, LTBP4, LVRN, MAP2K4, MAP3K20, MAP4, MAPK4, MAPKAP1, MARK3, MARK4, MAST4, MBNL2, MBTPS1, MCF2L, MDM2, MDM4, MECOM, MECR, MEF2A, MEIS1, MERTK, METTL15, MEX3B, MGST3, MICAL3, MIX23, MLLT10, MLLT6, MLXIP, MMP14, MN1, MORC3, MRAS, MRTFA, MSRA, MTAP, MTHFSD, MXD4, MXI1, MXRA7, MYEOV, MYH11, MYH6, MYO9B, MYOCD, NCALD, NCAN, NCOR2, NDUFAF1, NDUFAF6, NEDD4L, NFATC2, NFATC4, NFIA, NFIB, NFIC, NFIX, NGF, NHSL1, NIPBL, NKD1, NKX2-2, NMU, NOS3, NOTCH3, NOX4, NPNT, NPR3, NPW, NR2E3, NR3C2, NRCAM, NREP, NRG4, NRIP1, NRXN1, NTN1, NTN4, NUDT3, NUP210L, NUP93, NXPE2, OCIAD1, ODAD2, ODF2, OLA1, OPRM1, OR51E1, OSGIN2, OSR1, OVOL1, PACRG, PAFAH1B1, PAFAH1B2, PAPLN, PAPPA2, PAX6, PAX8, PCCB, PCDH17, PCDH9, PCP4, PCSK6, PDE10A, PDE1A, PDE3B, PDGFC, PDLIM5, PDZRN4, PHACTR2, PIAS1, PIEZO2, PIGL, PIK3R1, PIK3R3, PIP4K2A, PKHD1, PKN2, PKP4, PLAGL1, PLCB1, PLCD3, PLCE1, PLEKHA7, PLEKHG1, PLEKHH1, PLEKHM3, PLGLB2, PLK2, PLPP3, PMP22, PODXL, POLD3, POLR1A, POLR3C, POU2F1, PPARD, PPARG, PPP2R2D, PPP2R5E, PPP3CA, PPP4R3B, PRDM16, PREX1, PREX2, PRKAA1, PRKAG2, PRKCE, PRKD1, PRKDC, PRKG1, PRRC2B, PSMB7, PTGES3, PTK2, PTPN1, PTPRD, PTPRE, PUM1, PWWP2A, PXMP4, PYGB, QTGAL, QTMAN, R3HCC1L, RALGAPA1, RALGPS1, RAPGEF5, RARB, RBM20, RBM24, RBM47, RBMS1, RBMS3, RERE, RERG, RGL3, RGS17, RGS6, RHBDL3, RHCG, RNASEH2B, RNF168, ROBO1, RORB, RRBP1, RSRC1, RUNX1, RXFP2, RYK, RYR2, SCMH1, SCN2A, SDC2, SDCCAG8, SECISBP2L, SEMA3C, SENP2, SERPINI1, SERTAD2, SGIP1, SGMS1, SH3BP4, SH3TC2, SHH, SHROOM3, SIK2, SIPA1L1, SLC10A6, SLC14A2, SLC18A1, SLC24A3, SLC25A37, SLC27A6, SLC35F1, SLC4A10, SLC6A15, SLC6A2, SLC7A1, SLC7A2, SLC8A1, SLCO3A1, SMCR8, SMG6, SMIM20, SMOC1, SMOX, SNRNP70, SNTG1, SNX16, SNX31, SNX6, SORBS3, SORCS3, SOX17, SOX5, SPATA33, SPATA6, SPATS2L, SPECC1, SPEG, SPRY2, SSPN, ST18, STARD6, STK25, STK38L, STRN3, STXBP5, SULT1C2, SVEP1, SWAP70, SYNPO2L, SYT1, SYVN1, TBC1D17, TBC1D19, TBX18, TCEA2, TCIRG1, TDRD5, TENT5A, TERT, TET1, TET2, TEX14, TFCP2L1, TG, TGFB2, THSD4, TIE1, TIPRL, TLK1, TLK2, TMEM108, TMEM160, TMEM17, TMEM184C, TMEM26, TNFAIP8, TNFRSF17, TNRC6A, TNS1, TP63, TPBG, TPM1, TPRA1, TRAK1, TRIB1, TRIM29, TRIM36, TRIO, TRIP12, TRPC4, TRPS1, TSC22D2, TSHZ1, TSHZ2, TSHZ3, TSNARE1, TSPAN14, TTC29, TUBA1C, TUSC3, TUT4, UBASH3B, UBE2E3, UBE4B, UBN1, UMOD, UMODL1, UNC13D, USF3, USP6NL, UTP25, UTP4, VAT1L, VEGFA, VGLL2, VPS54, VSIG2, VSNL1, WAC, WASF3, WDHD1, WDR55, WDR7, WDR72, WDR90, WNK2, WNT2B, WNT9A, XPR1, YEATS2, YES1, YOD1, YTHDC2, YWHAQ, ZBTB10, ZBTB38, ZC3H18, ZC3HC1, ZCCHC7, ZDHHC18, ZDHHC5, ZFAT, ZFHX3, ZFP36L1, ZFPM2, ZNF100, ZNF235, ZNF268, ZNF318, ZNF365, ZNF385B, ZNF385D, ZNF423, ZNF438, ZNF462, ZNF536, ZNF629, ZNF692, ZNF777, ZNF793, ZNF804A, ZNF827, ZNRF3
Column: 41398_2021_1527_MOESM1_ESM.xlsx-Table_S11-Unnamed_11
Caption: At condFDR<0.0**1**  Supplementary tables 1-62

Genes (159): ABCA1, ABCA10, ABCB11, ABO, ABRACL, ACER2, ADCY5, ADGRL3, AFF1, AKNA, AKR1C4, ANKRD31, ANXA9, APOB, APOH, ASAP3, ATG4C, ATG7, ATP6V0A1, BAIAP2L1, BCKDK, BRCA2, C10orf88, CCDC170, CCDC59, CCSER1, CDK6, CDKL2, CEACAM19, CENPT, CETP, CHLSN, CMTM6, CNOT12, COBLL1, COL4A2, CRIM1, CSF1R, CSNK1G3, CTBP2, CWF19L1, DIP2B, DLG4, DNAH11, DNAJC13, E2F3, EFCAB13, ELL, ELOC, ERGIC2, ERGIC3, EVI5, EYA3, EYA4, FAM117B, FAM162A, FAM162B, FAR1, FCGR2A, FCGRT, FN1, FUT2, GAB2, GCKR, GPCPD1, GSDME, GSK3B, HBS1L, HHEX, HNF4A, IL38, INSIG2, ITGA1, KCNK17, LILRA3, LITAF, LRBA, LRRK2, MACO1, MAP1B, MAP3K4, MFSD6, MMAB, MTMR3, MTTP, MYLIP, MYO5B, MYO9B, NAA25, NAT2, NCALD, NF1, NFATC2IP, NPHS2, NR1H4, NT5DC1, NYNRIN, OGDH, PFAS, PFDN1, PGS1, PHLDB1, PKD1L3, PLEC, PPARA, PPP5C, PTPRJ, PXK, R3HDM1, RALBP1, RASA3, RFLNA, RGL1, RGS12, RPS7, RUFY4, SAMM50, SBNO1, SCAMP2, SCARB1, SEC16B, SERPINA6, SERTAD2, SESN1, SLC18B1, SLC22A2, SLC25A37, SLC44A2, SNX13, SORL1, SORT1, SOX17, SPTY2D1, ST3GAL4, STAB1, STARD3, TBC1D8, TCP11, TECTB, TELO2, THOC1, THOP1, TIMD4, TNFAIP8, TNPO1, TOM1, TOP1, TRIB1, TRIM2, TRPS1, TTC39B, UBASH3B, UBE2L3, UBXN2B, USP42, USP43, WDPCP, WHR1, ZC3H12C
Column: 41398_2021_1527_MOESM1_ESM.xlsx-Table_S12-Unnamed_11
Caption: At condFDR<0.0**1**  Supplementary tables 1-62

Genes (115): ABCA1, ABCA10, ABCB11, ABO, ACER2, AFF1, ANKRD31, ANO10, ANXA9, APOB, APOH, ARL15, BAIAP2L1, BCKDK, BNC2, BRCA2, BUD13, C10orf88, CCDC59, CCDC92, CEACAM19, CETP, CMTM6, COBLL1, COL4A2, COL5A3, CORO1C, CPLX3, CRIM1, CSNK1G3, CYP7A1, DIP2B, DLG4, DNAH11, DNAJC13, DOCK7, EHBP1, ELL, ELOC, EVI5, EXOC6, FN1, FRK, FUT2, GCKR, GPAM, GSDME, HBS1L, HECTD4, HNF4A, ICA1L, INSIG2, ITGA1, ITIH1, KCNK17, KPNB1, LIMS1, LRBA, LRRK2, MACO1, MAU2, MED24, MIDEAS, MTMR3, MYLIP, NAT2, NPC1L1, NPHS2, NR1H4, NR4A3, NYNRIN, PEX6, PFAS, PLEC, PLEKHG3, PMFBP1, POU2AF2, PPARA, PPP5C, PRMT6, PSMA5, PXK, QTGAL, RASA3, RGS12, SCAF4, SCARB1, SEC16B, SERPINA6, SGCZ, SLC22A1, SLC25A37, SLC44A2, SOBP, SORL1, SOX17, SPTLC3, SPTY2D1, ST3GAL4, STK3, TBC1D8, TCP11, TET2, THOP1, TIMD4, TNXB, TOM1, TOP1, TRIB1, TRMT10A, TRPS1, UBASH3B, UNK, USP35, USP43
Column: 41398_2021_1527_MOESM1_ESM.xlsx-Table_S13-Unnamed_11
Caption: At condFDR<0.0**1**  Supplementary tables 1-62

Genes (150): ABCA1, ABCA8, ABO, ACOXL, ADCY5, ADRB1, AFF1, AHR, AKNA, AMPD3, ANGPTL4, ANKRD24, AOC1, APOB, ARID5B, ARL15, ASCC2, ATG7, ATP2B1, ATXN2, AVPR1A, BCL7B, BICRA, BLTP3A, BMAL1, CADM4, CBLN2, CCND3, CERS2, CHCHD6, CHLSN, CLIP1, CMIP, COBLL1, COX16, CPNE4, CPS1, CRPPA, CSMD1, DAGLB, DCPS, DOCK6, DR1, DUS2, EBF1, ERLIN1, ESR1, ETV5, EXOC6, FAM13A, FPR3, FRMD5, FTO, GALNT2, GPIHBP1, GPRC5B, GSK3B, HNF4A, HSCB, HYOU1, IKZF1, IKZF3, INSR, ITPR2, KIF14, KLF14, LACTB, LILRB5, LPA, LPL, MACROD1, MADD, MAP2K7, METTL25B, MIDEAS, MKI67, MON1A, MPP2, MRPL21, MTRFR, MVK, MYO5B, NFIC, NT5DC1, NUCKS1, NUP93, PAFAH1B2, PCNX3, PDE3A, PDGFC, PDXDC1, PEPD, PGS1, PIGU, PIK3R1, PLA2G6, PPARG, PSRC1, PTGER3, PTH1R, PTTG1IP, R3HDM2, RANBP17, RBPJ, RD3, RIC8B, RPAP1, RSPO3, SCARB1, SETD1B, SHBG, SKAP1, SLC17A2, SLC39A8, SLC4A1, SNTB1, SNX10, SNX13, SNX29, SPIC, SPNS1, SPON1, STAB1, STAG1, STK39, TASOR2, TCEA3, TECTB, TET2, TGOLN2, TJP1, TMEM163, TRIB1, TRPS1, TTC39B, TUBG1, UBASH3B, UBE2L3, USP53, VEGFA, VIM, WDR25, ZBTB42, ZC3H12C, ZC3H4, ZC3HC1, ZFPM2, ZNF335, ZNF507, ZNF652
Column: 41398_2021_1527_MOESM1_ESM.xlsx-Table_S14-Unnamed_11
Caption: At condFDR<0.0**1**  Supplementary tables 1-62

Genes (55): ABO, ACSL1, ADCY5, APOE, ARAP1, C12orf43, CDC123, CDKAL1, CMIP, CRB2, CRHR2, CTRB1, DGKB, ETV1, FADS2, FTO, GLP2R, HLA-DQA1, HMG20A, HMGA2, HNF1B, HORMAD2, HSD17B12, HSF1, IDE, IGF2BP1, IGF2BP2, IL17REL, JAZF1, KCNJ11, KCNQ1, KLHL42, LAMA1, NOTCH2, PLEKHA1, PMP2, PPARG, PRKG1, PRR11, RBMS1, RREB1, SLC30A8, SLCO4C1, SPATA20, SPRY2, TCF7L2, THADA, UBE2E2, UBE3D, VPS13C, VPS33B, WFS1, ZC3H11B, ZMIZ1, ZZEF1
Column: 41398_2021_1527_MOESM1_ESM.xlsx-Table_S15-Unnamed_11
Caption: At condFDR<0.0**1**  Supplementary tables 1-62

Genes (102): ABCC10, ABCG8, ABHD2, ABO, ANGPTL4, ARHGEF26, ASCC1, ATP2B1, BCAP29, BCAS3, BLTP3A, BMAL1, C1GALT1, CARM1, CAVIN1, CDH13, CELA3B, CELSR2, CETP, CHRNB4, CNPY4, COL4A2, CTAGE1, CTRB2, CTSS, DAB2IP, EDNRA, FCHO1, FES, FGD5, FGF5, FHL5, FLT1, FN1, FOXC1, GDPD5, GGT7, GIGYF2, GUCY1A1, HDAC9, HDGFL1, HHIPL1, HTRA1, IL6R, INHBC, INPP5B, JCAD, KCNK5, LIPA, LMOD1, LOX, LPA, LPL, MAT2A, MIA3, MMP13, MRAS, MXRA7, NAA25, NOA1, NOS3, PAK1, PALLD, PARP12, PCSK9, PDZD8, PHACTR1, PLPP3, PPP1R3G, PREX1, PTPRJ, RAI1, RHOA, RPP30, SCARB1, SEMA5A, SERPINA1, SFMBT1, SMAD3, SMG6, SNRPD2, SVEP1, SWAP70, TDRD15, TDRKH, TENT4A, TENT5A, TGFB1, TIMELESS, TNS1, TOMM40, TRIB1, TSPAN14, UMPS, VEGFA, ZC3H12D, ZC3HC1, ZEB2, ZHX3, ZNF385D, ZNF652, ZNF827
Column: 41398_2021_1527_MOESM1_ESM.xlsx-Table_S16-Unnamed_11
Caption: At condFDR<0.0**1**  Supplementary tables 1-62

Genes (53): ADK, AK5, ATP2A2, ATP6V1G3, BCL11B, BMAL1, BTN3A3, CA10, CACNA1I, CADM2, CADPS, CD47, EEF1A2, ETS2, FAF1, FKBP2, GCKR, HROB, IGLON5, INSYN1, ITIH4, KDM3B, LINGO1, MCTP1, MED24, MSRA, NCAN, NCOA6, NRXN1, NSUN3, OLFM1, PDE3B, PLCL1, PMFBP1, PMVK, PPP1R13B, PRMT7, PSMD14, RHEBL1, RPA1, SHANK2, SLC10A7, SNX19, SP4, SPTBN2, SRRT, SSBP2, SUFU, TENM4, TMEM131, TMEM219, TSNARE1, VAC14
Column: 41398_2021_1527_MOESM1_ESM.xlsx-Table_S17-Unnamed_11
Caption: At condFDR<0.0**1**  Supplementary tables 1-62

Genes (41): ADCY2, ADK, AK5, ANK3, BMAL1, CACNA1C, CADM2, CD276, CLCN6, DIP2A, DNM2, FOXO6, GSE1, HIF3A, HLF, LETM2, MAD1L1, MEF2A, MSRA, MTSS2, NHSL1, PBRM1, PDE3B, PDE4D, PRKCA, PRSS16, RCOR2, RNF185, RORB, SLC12A9, SLC26A7, SLC29A2, SLC35C1, SNX16, SNX17, SPATS2L, SYNE1, TBR1, TFAP2B, TRANK1, ZCCHC2
Column: 41398_2021_1527_MOESM1_ESM.xlsx-Table_S18-Unnamed_11
Caption: At condFDR<0.0**1**  Supplementary tables 1-62

Genes (42): AK5, ANK3, BCL11B, BMAL1, CACNA1C, CD47, CLCN6, COX8A, DIP2A, FADS2, FAF1, FOXO6, GOLGA4, GSDME, GSE1, HIF3A, KMT2E, LETM2, LMAN2L, MAD1L1, MEF2A, NFIX, NHSL1, PAX5, PCID2, PDE3B, PPP1R13B, RNF185, SLC12A9, SMAD3, SNX16, SPATS2L, SPIRE2, SUFU, SYNE1, TBR1, TFAP2B, THSD7A, TMED6, VIPR1, ZNF592, ZNF804A
Column: 41398_2021_1527_MOESM1_ESM.xlsx-Table_S19-Unnamed_11
Caption: At condFDR<0.0**1**  Supplementary tables 1-62

Genes (12): APOB, APOH, CYP17A1, FADS2, GSDME, ILF3, ITIH1, MED24, NT5DC1, PARP10, PMFBP1, SP4
Column: 41398_2021_1527_MOESM1_ESM.xlsx-Table_S20-Unnamed_11
Caption: At condFDR<0.0**1**  Supplementary tables 1-62

Genes (13): APOB, APOH, FADS2, GCKR, GNL3, GSDME, ILF3, MED24, NFIX, PARP10, PMFBP1, SP4, TDRD15
Column: 41398_2021_1527_MOESM1_ESM.xlsx-Table_S21-Unnamed_11
Caption: At condFDR<0.0**1**  Supplementary tables 1-62

Genes (10): ATP6V1G3, BICRA, BMAL1, FADS2, GGT7, H2BC15, ORMDL3, PDE3B, PRKCA, STAB1
Column: 41398_2021_1527_MOESM1_ESM.xlsx-Table_S22-Unnamed_11
Caption: At condFDR<0.0**1**  Supplementary tables 1-62

Genes (6): BMAL1, FADS2, NCOA6, SLC44A2, TDRD15, ZNF804A
Column: 41398_2021_1527_MOESM1_ESM.xlsx-Table_S24-Unnamed_11
Caption: At condFDR<0.0**1**  Supplementary tables 1-62

Genes (18): APOB, APOH, BICRA, CLCN6, DIP2A, GSE1, HIF3A, MEF2A, NHSL1, NT5DC1, RNF185, RORB, SLC26A7, SMAD3, SNX16, TDRD15, VIPR1, ZMIZ1
Column: 41398_2021_1527_MOESM1_ESM.xlsx-Table_S25-Unnamed_10
Caption: At condFDR<0.0**1**  Supplementary tables 1-62

Paper: PMC8302675 (part 1 of 2)
